Gene lists read by software from the paper's tables and supplementary files (Rummagene). Names were converted to human gene symbols, whatever the organism studied; row order is not kept.

Genes (33): AIM2, CASP9, NLRP3, NLRP2, NOD1, PRKACA, ELANE, GSDMA, SCAF11, NLRP1, GSDME, TNF, GSDMC, TIRAP, GPX4, GSDMB, IL18, GSDMD, IL1B, NLRC4, NLRP6, CASP4, CASP1, PYCARD, CASP8, CASP5, NOD2, NLRP7, PLCG1, CASP6, PJVK, IL6, CASP3
Column: mmc1.xlsx-pyroptosis_gene-Supplementary_Table_S1_Pyroptosis-related_genes

Paper: PMC12681877
